Paper: PMC6292767
Gene lists read by software from the paper's tables and supplementary files (Rummagene). Names were converted to human gene symbols, whatever the organism studied; row order is not kept.

Column: v1.xml-Table_1-Gene
Genes (16): ANGPT1, PDGFRB, MMP9, PDGFRA, EGFR, HIF1A, TEK, RPS20, FLT1, HAS1, HAS2, PDGFB, TNC, VEGFA, HMMR, ANGPT2
